Source: Rummagene, which extracts columns of genes from supplementary tables. Genes are given as human symbols even where the study used another organism, and not in the table's order.

Genes (27): ACIN1 ADAMTSL5 AFDN AKR1B1 AP1G1 CNNM3 CPT1A CXCL8 CYP2J2 DNAJC13 ECI2 HHIP IDI1 KANK1 LRRC41 LY75 MRPL9 MTSS1 NLRC3 NUFIP2 PC PDIA3 PDLIM2 PROC SLMAP SUGCT THRAP3
Column: 1415-4757-GMB-43-3-e20190377.nxml--Gene_symbol
Caption: and 3, respectively. Forty-nine upregulated terms were shared in the two populations of tambaqui (**Table 2**)  Common terms identified between populations of tambaqui sourced from the Balbina and Brumado fish farmsIDI1creb3l3bAP1G1CNNM3SLMAPACIN1Pphln1Golt1aNUFIP2HHIPADAMTSL5ECI2maeaMRPL9PROCCd7Igf2bp2KANK1LY75LRRC41CYP2J2PDIA3THRAP3NLRC3glyr1MTSS1cgnimpad1Sh3d19slc29a1apmapcyp2k1Nlrc3SUGCTl-2AFDNCyp27a1CPT1ACXCL8riox1epdErmapDNAJC13Tpk1PCAKR1B1PDLIM2Srsf5Nop53

Paper: PMC7485747
